Paper: PMC13718802
Gene lists read by software from the paper's tables and supplementary files (Rummagene). Names were converted to human gene symbols, whatever the organism studied; row order is not kept.

Column: mmc2.xlsx-Sheet3-Unnamed_0
Genes (5): C11orf24, CD44, GAPDH, SOX2, ALDH1A1

Column: mmc3.xls-S1-86-gene_HStem_signature
Genes (85): HNRNPA0, PPP1R14B, ID3, CDC42EP5, CDC42, KHDRBS1, FGF3, VWA1, EIF3L, RNF187, MAP2K2, NT5DC2, PNRC2, PTP4A2, DUS1L, LAD1, EPHB6, BST2, CCNG1, CAPNS1, C11orf24, TSPAN1, JUND, CHCHD10, AKR1C3, GPRC5C, SFPQ, LOXL1, EIF3A, MGST2, ARF6, FABP6, BLCAP, SLC25A1, POLR2J3, TMEM238, GPX1, TRNP1, TCN1, CAMK2N1, CD320, DEGS2, SPINK1, TMEM54, VEGFB, GNAS, FOXQ1, FBP1, ALYREF, CIRBP, AKR1C2, CITED4, SYPL1, PTOV1, AGR2, NSA2, GSTM1, MMP24OS, CDK2AP1, EIF4B, IMPDH2, NME3, GOLT1A, FABP5, NOP53, DHRS2, PABPN1, PVALB, MPST, NT5C, RBFOX2, EEF2, UBE2M, NUDT14, SRM, CD81, GPX2, FOXA1, BTBD16, LY6E, SCCPDH, CANX, IGBP1, CCND1, EIF3D
